Source: Rummagene, which extracts columns of genes from supplementary tables. Genes are given as human symbols even where the study used another organism, and not in the table's order.

Genes (14): LNPEP SETD7 SECISBP2L TCF12 DIO2 MAN1B1 ADGRL3 LIFR RPS6KA6 UGGT1 FASN IPMK CTDSPL EXT2
Column: pone.0232120.s003.xlsx-Sheet1-Unnamed_2
Caption: with genes in a negative direction (downregulated; full GSEA results can be found in **S2 Table**)  Differentially expressed genes between testosterone- and control-treated hens and between corticosterone- and control-treated hens.Values are relative to birds from hormone treatments.(XLSX)  Click here for additional data file

Paper: PMC7224459
